Paper: PMC11286765 (part 6 of 8)
Gene lists read by software from the paper's tables and supplementary files (Rummagene). Names were converted to human gene symbols, whatever the organism studied; row order is not kept.

Column: 41598_2024_68109_MOESM2_ESM.xlsx-B_Cell_Clusters-Unnamed_8
Genes (198): CD163, ID2, RACK1, TIMP1, CD4, FOS, LYZ, SSR4, OLR1, DPYSL2, CTSC, CSF1R, HSPB1, HNMT, MS4A6A, IGFBP7, ANXA2, DDIT4, SARAF, PTMS, CD9, CST3, ELOB, C5AR1, CEBPB, MZB1, ASAH1, ATP5F1B, VCAN, HERPUD1, ALOX5AP, FCGR2A, MRC1, C1QA, SLCO2B1, PLXDC2, RGS1, TIMP2, MNDA, STAB1, A2M, SRGN, RNF130, S100A11, TSC22D1, HLA-DRB5, HSPA1B, PMP22, ANXA5, YWHAH, HIF1A, RNF149, SELENOK, FTL, CD68, MS4A7, NFKBIA, SIRPA, CAPG, UBC, VIM, RAC1, TREM2, MYL6, APOC1, ATP5MG, FN1, SPI1, MCL1, ERRFI1, SPP1, C1QB, GPNMB, NRP1, APOE, ANXA1, LIMS1, TGFBI, FCGR1A, S100A6, TLR2, CD81, SOD2, SLA, DNAJB1, PPT1, ATP5ME, CTSD, SLC38A2, RSRP1, TYMP, MFSD1, ITM2B, XBP1, SLC16A3, AIF1, MSR1, HLA-DRA, MT2A, TMEM176A, TMSB10, FCGRT, MS4A4A, RNASE1, HAVCR2, C1QC, ATP5F1E, DERL3, CFD, TYROBP, HSP90AA1, VMP1, NPC2, FYB1, CREG1, SERPINA1, TSPO, FCER1G, MAFB, VSIG4, TMEM176B, CD93, BRI3, ADA2, GSN, ALDOA, LGALS1, DAB2, CTSL, PSAP, CD14, SAT1, HLA-DPA1, CD63, ETS2, S100A10, JUN, JCHAIN, GPX1, LST1, MYDGF, HSPA1A, THBS1, RRBP1, BLVRB, RAB31, VAMP8, ARRB2, SAP30, CEBPD, RHOB, SLC1A3, CXCL16, GLUL, TPP1, IGLL5, PRDX4, SGK1, ARHGAP18, METRNL, HBEGF, APLP2, IER3, JPT1, S100A4, CPM, KCTD12, UPP1, FTH1, CLEC7A, SORL1, GAA, REX1BD, C2, SLC11A1, ZFAND5, IGSF6, LGALS3, SLC16A10, CCDC88A, FPR3, LRP1, CTSB, SDCBP, CTSZ, PILRA, ATP5PD, QKI, CPVL, C3AR1, CD302, NR4A1, PLD3, GRN, RASSF4, SAMHD1, FCGR3A, PLAUR

Column: 41598_2024_68109_MOESM2_ESM.xlsx-B_Cell_Clusters-Unnamed_9
Genes (194): TOMM7, NOP53, RPS19, HLA-DMA, RPS15, RPS4X, RPL8, PLAC8, RPS27, RPS3A, UBA52, ZYX, RPL22, FCMR, FCHSD2, EEF2, NBPF26, UBAC2, PRSS2, SPINT2, LMBR1, RPL28, SLC25A37, AGTRAP, FCER2, PKM, GPI, HLA-DRA, RPL10A, NCF1, FCGR2B, RPL19, AP1S2, UCP2, CD37, RPL13, ACTG1, PCBP2, PGK1, MTSS1, FAU, HLA-DPA1, CARD11, PLPP5, SIPA1L3, RAB11A, RPL18A, FCRL1, RPL5, RPL34, CD52, SNX29, SIT1, GTF2E2, LTA4H, CNFN, IGSF8, RPL10, HBA2, CORO1A, LAPTM5, RPLP0, SYNGR2, RPL26, PABPC1, AP1M1, RPS12, HLA-DPB1, GPSM3, RPL39, RERE, PLEKHF2, CD79B, NUDT18, RPL12, SERF2, CLMB, RPS7, NACA, FGD2, CD72, RPL11, LTB, LYRM9, IL4R, SEPTIN9, FGR, RPL18, HLA-DQB1, BANK1, EEF1D, MT-ND4L, TMSB10, ARF5, TLE5, HLA-DRB1, AGPAT5, FOXP1, LBH, RPS8, RPS23, PTPN6, CCNI, PPDPF, RPLP2, IFNGR2, RPL9, PHYKPL, RPL36, RPS3, CNPY3, CELA2A, HLA-DQA1, FKBP8, RPL37, IMPDH2, RPS25, RPL7A, ACTB, RPL30, SH3BP1, COTL1, RPS24, FXYD5, CD79A, C12orf57, HVCN1, MYO1G, RPSA, KPNA5, FBL, SEPTIN6, RPL32, DNAJA3, PLEKHA1, CAPZB, LIMD2, IFITM1, RPS28, CSK, HBA1, PPP1R21, EEF1B2, PPIA, RPL35A, KLHL11, ATP5F1D, TBC1D10A, CD74, CALHM6, EVL, MAF1, RPL4, MT-ATP8, PHB2, PFN1, TREML2, RAB5C, BLOC1S2, RPL29, RCSD1, HLA-B, TWF2, RPS13, APH1A, RPS15A, TCL1A, CD22, EEF1A1, RPS21, YWHAB, YBX1, HLA-DRB5, MS4A1, TSPAN3, TSPAN13, CIAO2B, NIBAN3, SPIB, RPL6, TBC1D10C, EIF3K, GAPT, SH3BGRL3, ZFP36L1, RPS16, LAIR1, RPS27A, ANXA6, RPS5, PFDN5, HBB, PTPRCAP, ARHGDIB

Column: 41598_2024_68109_MOESM2_ESM.xlsx-B_Cell_Clusters-Unnamed_10
Genes (196): TXNDC5, CLPTM1L, P4HB, NDUFB7, REX1BD, AURKAIP1, COX5A, KRTCAP2, SEC62, CKLF, CTSD, COX7A2, SEC61G, S100A11, ERLEC1, CNPY2, DNAJC1, FIS1, HPGDS, TSC22D1, LRPAP1, GUK1, SDF2L1, CD9, DNAJB11, IL33R, RACK1, SRPRB, SARAF, COPE, LTC4S, ITM2C, MZB1, FTH1, NAA38, TECR, SPCS2, YBX1, CREB3L2, EMP3, ALDOA, DYNLL1, KDELR1, NDUFB1, DNAJC3, DAD1, SLC3A2, ATRAID, DERL1, ASAH1, PLIN2, ERGIC3, BST2, CLU, TIMP3, SEC11C, HDLBP, NPC2, VWA5A, TMBIM6, LMAN2, RBIS, SSR2, OS9, S100A4, FKBP2, RGS1, TMED9, NDUFB11, ATP5MF, DPP7, PDIA6, COX8A, CAPG, ATP5ME, CCPG1, TMEM256, SERP1, SAMSN1, ATP5MC3, MZT2B, NUCB2, NDUFA13, MYDGF, ATP5MG, NDUFA1, UQCRQ, UFC1, SSR4, IFI27L2, CST3, GPX1, ARL6IP4, NANS, TRIR, HSPA1B, ATP5MC1, NDUFB4, SSR3, FCER1G, ITM2B, PSMD8, ATP5PF, CALR, KDELR2, SERF2, ATP5MK, UBL5, HSP90B1, ATP5F1E, HSPA5, ATP5MC2, TSPO, HSPA1A, XBP1, PRDX2, LGALS1, SRPRA, NENF, VIM, NDUFA3, PRDX4, GLUL, HM13, PHPT1, SEL1L, ATP5F1A, JCHAIN, SEC61B, CHID1, TPSAB1, TENT5C, ANXA1, FCRL5, TYROBP, MANF, KIT, MIF, CD63, ATP5IF1, RABAC1, CRELD2, SPCS1, CPA3, SPCS3, PPIB, TXNL4A, SPAG4, ATP6V1F, REEP5, MYL6, CUTA, TXNDC15, TMEM258, GAPDH, FKBP11, RPN2, S100A6, LMAN1, DERL3, SRGN, ELOB, AKR1A1, GATA2, HERPUD1, ATP5F1D, LAPTM4A, ALOX5AP, COX5B, MBD2, CD81, TMED10, GNAS, RPL36AL, PRELID1, TMEM208, OST4, SELENOK, SELENOM, SRSF9, PLPP5, PRDX6, GSTP1, COPS9, TXN, ATP6V0B, RRBP1, COXFA4, USF2, SELENOS, TMEM59, POLR2L, CYBA, FTL, TPI1, JTB

Column: 41598_2024_68109_MOESM2_ESM.xlsx-Epithelial_Clusters-Unnamed_1
Genes (188): RPS19, ATP5MF, PDZK1IP1, RPS24, GABRP, RPS16, TMSB4X, RPS9, ATP5MC1, RPS27L, POLD4, C12orf75, FAU, LY6D, RACK1, NDUFC2, PYGB, RPL28, HLA-DRB1, RPL22, EIF3E, PAXX, N4BP2L2, ATP5MJ, JPT1, MRPL23, PLPP2, RPL35, UQCC3, AQP5, SMIM22, RPLP1, RPL32, RPL23A, RPL13, METTL26, PLAAT3, ATP5MG, APRT, BBLN, RPL23, SMIM26, RPL8, TM9SF3, STMP1, RPL12, SFTA2, ITGA3, EPCAM, BLOC1S1, TRIR, SELENOW, FAAP20, SLC39A4, NNMT, RPS20, RPS15A, NOP53, CTSD, RPS3, RPLP2, RPL41, RPL19, RPS13, IFITM2, PLBD1, RPS8, NQO1, MRPL57, RPS29, B2M, NPDC1, HLA-B, ATP5PF, RPL34, RPL21, EEF1D, MARCKSL1, UQCRQ, ANXA4, KLK6, ATP5PD, RPL36A, MDK, SELENOH, RPS27, RPS11, RPS5, ACSL5, RPL14, ATP5F1D, LYZ, HLA-DRA, CYSTM1, CKLF, CTSC, ATP5F1E, OCIAD2, MIA, RPL7, FXYD3, ABCC3, SSR4, RPL30, ASPH, GPX1, ATP5F1C, COX7C, RAB5IF, RPL29, SF3B6, AGR2, SLC40A1, RNASET2, GPX2, LGALS4, TMEM141, ELOB, TMSB10, ATP5MC2, SLC12A2, DMAC1, RPL10, RPL27, TESC, GSTT1, TSPO, S100A10, C19orf33, RPL13A, RPS3A, RNF43, MMP7, ATP5MC3, RPL31, ATP5F1B, COPS9, IFITM3, ATP5PO, RPS14, AKR1C3, RPS25, REX1BD, CAPN12, RPS2, BTF3, ATP5ME, ATP5MK, RPS18, LY6E, NAA38, SERF2, CD74, RPL11, RPS23, TSPAN8, FTL, CYBA, NAPRT, MUC1, RPL39, ADIRF, S100A6, POLR2L, CST3, LMO4, RPS4X, GSTP1, RPS10, RPL37A, ATP5IF1, CTTN, RPL27A, HLA-A, APLP2, SERPINA1, RPL15, RPSA2, LDHA, TRIM54, PLAAT4, NDUFAF8, HINT1, NBEAL1, MSLN, GUK1, IFI27, SNU13

Column: 41598_2024_68109_MOESM2_ESM.xlsx-Epithelial_Clusters-Unnamed_2
Genes (198): S100A11, JUN, HLA-B, DUSP5, TMEM45B, PLAAT3, S100A6, GUK1, SDR16C5, TJP2, CLDN4, ATF3, GULP1, SELENOW, TACSTD2, VSIG2, PLAC8, CALM2, TMSB4X, TNFRSF12A, FAM3C, TENT5A, CFL1, DYNLRB1, COXFA4L3, TMEM59, TMC5, GDF15, MARCKSL1, CYSTM1, MAFF, CARHSP1, INAVA, SELENOK, RHOD, TINAGL1, HLA-A, LMNA, SERINC2, ZNF706, CAPN2, HLA-E, DST, KLK10, MAL2, TRIM29, GPX4, MGLL, RHOB, CLDN7, SPATS2L, DUSP1, ATP5F1E, CLDN18, ADGRF1, TSPAN1, PARD6B, OPTN, MACC1, NBL1, TFF2, GPX1, TPM4, IFI27, UBE2B, EZR, DNAJA1, ELOC, HSPA1A, RAC1, SESTD1, TM4SF1, NECTIN2, UGCG, PDZK1IP1, CRB3, KCNK1, IFRD1, GCNT3, LRRFIP1, CD55, TIMP2, LAMC2, HSPB1, KLF2, DSG2, RND3, LYZ, B2M, PMAIP1, S100A14, DNAJB6, SERTAD1, UBC, RHEB, DUOX2, PLS1, ANXA3, EPS8L3, CAMK2N1, SPINK1, SPTBN1, ERBIN, BACE2, LSR, MCL1, EPCAM, CAST, F2RL1, PERP, RAB11FIP1, FXYD3, UBE2H, SH3BGRL3, CHMP4B, KLF4, LAMB3, ERO1A, ADAM9, FTH1, TICAM1, KLF6, TMEM50A, PRSS8, ZFAND2A, S100P, ANXA1, DSTN, TMBIM1, TSPAN8, KLK11, CLDN23, AFDN, FHL2, LIPH, GPRC5A, CD59, TMPRSS2, RMND5A, SDCBP2, C19orf33, TSPAN3, ISG20, PLAUR, ZFAND5, HLA-C, SQSTM1, ARL6IP1, PPP1R15A, CLTB, ITGB1, F3, ACTG1, DNAJB1, EPS8, REEP3, CDCP1, MYO6, SARAF, HSPH1, CEACAM6, PNPLA2, PTPRH, ANKRD36C, ST14, BCL10, SMIM22, UBE2D3, CDH1, CXCL16, LGALS3, PHLDA2, IL32, CEACAM5, EIF4A2, MYL12A, ELF3, C1orf116, LCN2, KRT7, YWHAZ, SAT1, OCLN, PTTG1IP, POLD4, CAP1, MXD1, ELOB, MUC13, RHOC, FAU, TSC22D1, CD164, CYP3A5, DEDD2, SPINT2, MAP1LC3B, LMO7

Column: 41598_2024_68109_MOESM2_ESM.xlsx-Epithelial_Clusters-Unnamed_3
Genes (151): CLK1, PTPRN, TATDN3, DHDH, TAF1D, PCSK2, SBDS, CCNP, TJAP1, EIF1B, NR1D1, BROX, SCG3, G6PC2, CENATAC, HNRNPH1, DDIT3, PIGA, ADM, MAP1LC3B, JCHAIN, GTPBP2, FCRL5, TRIM23, TCEAL2, DERL3, MBIP, MZB1, SUPV3L1, CRYBA2, SPTY2D1, SMIM13, CWF19L2, PDHX, ANKRD49, SDE2, STX3, ZFPL1, SLC3A2, DUSP10, PCSK1N, RRP36, STMN2, GULP1, ELAVL4, VEGFA, PEX39, CSF3R, TMEM81, GPATCH2L, RNMT, KLHL28, GADD45B, OTUD1, RND1, UBR2, USP49, PRPF39, CHGA, KCNK16, KHDC4, UCHL1, NCF1, MED20, HSPA6, CPEB4, MRPL49, HEPACAM2, ZNF91, CPLX2, MYSM1, CSKMT, SCG5, CHGB, IGLL5, FEM1C, GCG, MIMS1, CREBRF, OSER1, SDR42E2, PIP4P1, MAD2L1BP, CALY, BCL2L11, SNIP1, ZNF83, GAD2, RPL7L1, ABCC8, SCGN, TBCC, NEUROD1, RGS16, UTP25, EIF1AD, SLC11A1, PNPLA8, H2AC18, ACAP1, CCK, NKX2-2, KCNMB2, MAFK, RGPD5, POLR1C, ZFAND2A, PRICKLE4, ODC1, TAF8, ZNF701, FTL, A1BG, BCAS2, LENG8, MT1A, UPP1, TNFSF9, POLR2C, ZBTB43, ARRDC3, KLHL21, PJA2, TSPYL2, SIKE1, PITHD1, KLHL24, TUFT1, ATP6V1B2, FNIP1, MRPL2, CIART, CAMLG, SYT4, RASSF1, PCP4, NPRL2, BNIP5, SELENOK, CRYAB, FTH1, SRP54, TTR, CNST, SLC30A8, CRY2, RMND5A, C1orf52, ZNF419, PPP1R1A, INS

Column: 41598_2024_68109_MOESM2_ESM.xlsx-Epithelial_Clusters-Unnamed_4
Genes (199): CNN2, RPL39, CD9, MT-CO2, RPS27A, MT-ATP8, DMAC1, CEBPD, CPD, S100A9, COMT, LYPD3, NOTCH3, KRT5, SEM1, IL1R1, REX1BD, NRBP1, RPL37, GNPTAB, S100A11, SCPEP1, MT-CO3, ADGRG1, TRIR, RPL22L1, SMIM26, EML4, UBXN2A, RPS18, MT-ND2, MYDGF, MIF, SINHCAF, RPS7, RPL36, RPL35A, NECTIN1, RPLP1, CALML3, PGAM1, GNB2, RPS17, RPLP0, DAPL1, ATP6V0C, REL, MT-ND4L, MRPL51, EEF2, MT-ND6, HSPB1, PHB2, GABARAP, KRT15, RPS15A, HACD3, NPC2, MTLN, PTRHD1, HEBP2, ATP5F1E, SEMA4B, S100A2, MESD, TECR, RPS24, METTL26, RETREG2, CP, GAPDH, MT-ND4, GNAS, NME2, MMP24OS, ELOB, BEX3, ATP5MG, RIOK3, ATN1, CFH, ARF5, ATP5MF, SNU13, ATP5MJ, TMEM45A, ATP5MC3, CSTA, TNFRSF1A, SLPI, HEY1, DDR1, SF3B6, MTSS1, RPS28, PTMA, CLEC2B, ELOC, CTSB, GLUL, OST4, MZT2B, EMP2, ATP1B3, RPL26, CRABP2, TRAPPC5, PTMS, C12orf57, PITX1, RPS6, ATP5F1D, ATP5PD, TNFSF10, S100A8, PDIA6, RPL6, CLDN1, EGFR, H2AJ, MT-ND3, RPL10A, ATP5MK, NOP53, MARCKS, KRT19, IGFBP7, PLPP2, STMP1, SELENOW, TLE5, NUCLEOLIN, CUX1, CD81, RACK1, FAT2, RAB5IF, KRT6A, MT1X, RPS15, RPS19, TP63, SELENOT, ATP5ME, SDC1, ATP5F1B, LSP1, ATP5PF, RPL24, ATP5MC2, CX3CL1, JUNB, NDUFB4, RPL30, PKM, MT-CYB, EYA2, MT-ND5, RPS12, COX6A1, RPS3A, MRPS24, PFN1, TPI1, PPIA, NCOA4, RAB10, CHD3, COX5B, PABPC1, RTRAF, ANXA8, MLF2, SERPINB3, PTHLH, PERP, MT-ND1, BCL11A, ARID5B, KRT17, RPL17, MT-CO1, RNASEK, SNRPD2, YBX3, SAT1, EEF1G, SRSF9, NAXE, LTBR, SGK1, SARAF, YWHAQ, IRAG2, SELENOH, ATRAID, UQCR11, EEF1A1, ZFP36L1

Column: 41598_2024_68109_MOESM2_ESM.xlsx-Epithelial_Clusters-Unnamed_5
Genes (199): REG4, TRNP1, GALE, SDCBP2, ALDH1A1, LGALS4, HIGD1A, RHOA, MLPH, TM4SF5, SULT1C2, SELENBP1, FAM177B, EDEM3, GALNT3, CD164, TM9SF3, AOC1, MUC1, CREB3L1, HEPH, SCP2, KCNE3, PLLP, USH1C, TSPAN8, SLC40A1, HLA-A, DBI, S100P, SLC44A4, CYSTM1, IFT172, CD151, ABHD2, CMBL, CISD3, CFL1, SERPINB6, LDLR, VSIG1, QSOX1, ACTB, PRDX5, TSPO, CA9, SYTL2, SH3BGRL2, MT-ND4, ARL6IP1, PRR15L, S100A6, PLA2G10, MGST2, GMDS, AKR7A3, TPT1, SH3BGRL3, TSPAN3, PLS1, LGALS9, MICOS10, SERF2, ERN2, AGR2, VSIG2, DNM2, MT-CO2, PIGR, MSLN, ANG, MT-ND2, FXYD3, FLNB, PLBD1, PDE4C, CAPG, CYP2S1, CES2, CLDN18, AKR1C3, COX8A, BCAS1, COTL1, ALDH2, AMN, MUC5B, CLIC1, LYZ, IFI6, B3GNT3, F5, CTSS, FAM3D, VDAC1, LPCAT4, CRYL1, CMPK1, C19orf33, PSCA, TFF1, EFHD2, SFTA2, RPS3, S100A14, GSTP1, BACE2, KRT8, ALDOA, B2M, TSPAN15, ATP1B1, VILL, GFUS, SMCO4, MGST3, MUC13, PLAC8, S100A11, UQCRQ, MARCKSL1, EPS8L3, EPCAM, MT-ND3, RAPGEFL1, MUC17, SMIM22, LGALS3BP, MUC5AC, MUCL3, DEGS2, IQGAP2, ANXA10, MT-ND5, ANXA4, RAB27B, AKR1B10, COX6B1, MGLL, STARD10, MT-CO1, MMP28, HPGD, TMEM45B, NPDC1, LGALS3, TAGLN2, ARL14, CAPN9, RNF128, PRDX1, TSPAN1, CA2, TFF3, CD59, TM4SF4, MDK, ELF3, PPDPF, ABCC3, CEACAM6, TFF2, AGR3, KDELR2, RAB25, IFI27, SLC67A1, GPX2, GOLM1, CAPN8, CEACAM5, LMO4, SLC12A2, IL1R2, FOXA3, ETNK1, SUCLG2, MT-CO3, CAPN5, LSR, PAQR8, CTSE, NQO1, FAU, HSD17B2, CLTB, KLF2, TRIM54, MT-ATP6, TMSB4X, ELOB, PHGR1, CST3, ASL, CYP3A5, TRIM31, TST, POF1B, S100A10

Column: 41598_2024_68109_MOESM2_ESM.xlsx-Epithelial_Clusters-Unnamed_6
Genes (199): TOP2A, BIRC5, DNMT1, CDKN3, DHFR, PHF19, HMGN2, CENPE, KIF11, CNIH4, YBX1, TUBB, H4C3, CEP55, NDUFB9, ECT2, CYCS, COX6C, KIF14, TYMS, CENPF, RPS20, JPT1, KIF2C, S100A10, NAP1L1, PTTG1, MYBL2, KIF23, UBE2S, GGCT, LMNB1, TUBA1C, NUDT1, TPX2, RANBP1, PRR11, STMN1, HELLS, LSM3, CKAP2, COX5A, CALM2, POLR2L, SNRPB, CBX5, FABP5, CHCHD2, COX7B, SNRPE, HMGB2, PSMB3, PPIA, CALM3, SMC4, MZT2A, SNRPF, NUCKS1, TROAP, PCLAF, ORC6, CKS2, RRM1, NDC80, ATP5MF, HNRNPA2B1, IQGAP3, KPNB1, TUBA1B, HJURP, PLK1, ANP32E, AURKA, PBK, SRSF2, BRCA1, SGO1, KPNA2, RPLP2, NUF2, EIF2S2, CCNA2, UBE2T, CCNB1, PSMA7, TK1, RRM2, LSM5, ARHGAP11A, LSM4, HMMR, TMPO, MZT2B, NUSAP1, HMGA1, AP2S1, RPA3, PFN1, ASPM, RPL35, ATP5MC3, SRSF3, ANAPC11, GGH, CCNB2, NME1, CENPA, CDCA3, MRPL51, TXN, CCDC34, SNRNP25, RPS19, COX8A, TMEM106C, DTYMK, SIVA1, TPI1, RAN, MKI67, AURKB, PSME2, SNRPD2, NCAPD2, ZDHHC12, CKS1B, RAD51AP1, BUB3, CDCA8, PSMA4, CFL1, HMGN1, ATAD2, SNRPD1, ENY2, CDK1, PTMA, CENPW, DYNLL1, POMP, DLGAP5, TUBB4B, UQCRH, HMGB3, ANLN, LBR, NEK2, RPLP1, ENO1, DBF4, CENPM, H2AX, NASP, ARL6IP1, HMGB1, SET, RAD21, CDC20, DEPDC1, SMC2, HINT1, GAPDH, KIF20B, HNRNPA1, CKAP2L, DEK, PA2G4, ANP32B, TACC3, SKA2, H2AZ1, ZWINT, UQCRQ, DBI, CENPK, CENPU, CENPN, SPC25, UBE2C, PRC1, LMNB2, H2AZ2, HSPD1, GTSE1, RPL39L, ATP5MC1, HNRNPA3, MAD2L1, DYNC2I2, NDUFS6, RACGAP1, ATP5MG, SNRPG, FOXM1, SUB1, CYBA, KIF4A, CBX3, HSPE1

Column: 41598_2024_68109_MOESM2_ESM.xlsx-Epithelial_Clusters-Unnamed_7
Genes (184): VIM, GPT2, PRSS1, CLPS, BRSK2, RARRES2, PNLIP, RNF186, CTRC, KIRREL2, GCAT, P4HB, TMEM52, CELA3B, AOX1, SLC39A8, TEX11, TPST2, CCDC110, GSTA1, PLA2G1B, DERL3, PTF1A, MT1F, PDIA2, ERP27, MT-ATP6, TMEM131L, ALB, ARSL, PAIP2B, RNF144A, ARHGDIG, PPP1R14A, SPINK1, P2RX1, ANPEP, PLTP, BCAT1, STC2, REG1B, REG3A, ZBTB16, BNIP3, ANKRD62, C2CD4B, SLC16A12, CELA2B, MAPK8IP1, MKNK1, REG3G, DNASE1, C5, SCGN, AMY2A, HPN, SYCN, FGFR1, RBP1, DPEP1, NUPR1, LGALS2, ACADL, KCNK3, KLF15, SERPINI2, TRHDE, CPA1, ECI2, CTRB1, CEL, PBLD, AMY2B, AQP8, PDCD4, RBPJL, PNLIPRP1, GSTA2, HOMER2, IGFBP2, SSR4, MT1M, KCNJ5, CSDC2, CBS, CELA3A, IMPA2, DHRS12, CCND2, MT1H, ENPP1, ABAT, KLK1, BACE1, MT1G, FAM3B, ZNF98, MAT1A, PM20D1, GOLGA8B, CRAT, EGF, LDHB, SLC39A14, SLC7A2, FKBP5, SLC39A5, RGN, NRCAM, GATM, CUZD1, TMEM97, ITPRID2, RNASE1, MYCL, PAK3, HEYL, CTRL, CPA2, SEL1L, CXCL12, PDK4, GJC3, SERPINI1, CYB5A, TMED6, SLC38A5, IL22RA1, PABPC4, CPB1, CLPSL1, GAMT, TCEA3, SPX, LMF2, CELA2A, MT-ND3, ERO1B, COX7A1, SRM, ACAT1, MT1E, ALDH1L2, CAMK2N2, NUCB2, IFT20, SLC16A10, GUCA1C, GPR155, BTG2, SYBU, AZGP1, SLC43A1, SLC30A2, CTRB2, KCNJ8, PLIN5, PSMD6, MROH1, PRSS2, LMO3, GPHA2, MT1X, MT2A, CBFA2T3, NIBAN1, GP2, PSAT1, ELAPOR1, XBP1, ZG16, FGL1, NR5A2, GNMT, SEC11C, FKBP11, PRSS3, SNTG2, SIDT2, REG1A, LRIG1, PRDX4, EPB41L4B, PTGER4

Column: 41598_2024_68109_MOESM2_ESM.xlsx-Epithelial_Clusters-Unnamed_8
Genes (201): CFL1, PHLDA1, SERPINE1, FERMT1, SERPINA1, VIM, TMEM43, POLR2L, KLC1, BCL9L, ITGB1, IGFBP6, PLEK2, NEDD8, MYADM, PLEC, PKM, S100A10, CDA, RPL37, C19orf33, LAMB1, PODXL, SERPINE2, SMURF2, LOXL1, S100A16, CCDC85B, FRMD6, TSPO, CCDC88A, LIMS1, SDC4, PXN, TNFRSF12A, IFITM2, KCNN4, SEMA3C, MET, CAPG, SLC20A1, ELK3, EFNB2, SLC2A1, AXL, SLC39A10, CAV1, DSG2, PLAU, LAMB3, CEP170, NAV1, LAMC2, ITGA6, FAM177A1, GAPDH, GNAI2, SLC25A37, CALD1, PFKP, CRIP2, NIBAN2, MAP1B, LPCAT2, ARHGDIA, SLC22A3, TIMP2, S100A6, IFI27, NNMT, ARL4C, MMP14, FLNB, LRRC8A, ESYT2, GALNT10, TGFBI, PLOD2, SH3KBP1, TGFB1, MELTF, CALU, NPC2, FAU, PLP2, ACTN1, ABLIM3, ANXA2, FXYD5, LGALS1, PSAP, SEC14L2, TMSB10, CCDC9B, ANGPTL4, ACTN4, CYB5R3, AHNAK, PLAUR, HMGA1, LRP1, IFITM3, CAVIN1, MT2A, CAVIN3, FKBP10, BZW1, AHNAK2, EMP1, LAMA3, RBMS1, ITGA3, MCFD2, MYOF, TSPAN4, CTSB, MBOAT2, RPL38, CAPN2, SLC16A3, ARPC1B, PDLIM7, NT5E, S100A11, RTN4, MXRA5, KRT7, ID1, TIMP1, ZFP36L1, DCBLD2, PRSS23, CDCP1, UNC13D, ITPR3, OCIAD2, LRRFIP1, ACTB, LMNA, CLIC3, TMSB4X, FLNA, PRNP, GPC1, LDHA, EMP3, CKLF, GSN, MMP28, EIF4A1, CD44, ITGB4, ITGB5, PMEPA1, NRP1, LTBP2, SERPINB5, SEPTIN9, S100A13, CTSD, CAV2, FSCN1, MALL, SULF2, FN1, HCFC1R1, FSTL3, IGFBP4, ITGA2, NRP2, CAPRIN2, PHLDB1, PDXK, ITGB6, RPL36A, SH3BGRL3, APLP2, TGM2, AMIGO2, CD59, VCAN, KTN1, IFI27L2, G0S2, HMGA2, RPS21, ENO1, CD99, VKORC1, CDC42BPB, PPP1R14B, CD151, RRAS, COL17A1, MAP4K4, DRAP1, MSN, AGRN, COL6A1, CCND1, PGK1

Column: 41598_2024_68109_MOESM2_ESM.xlsx-Epithelial_Clusters-Unnamed_9
Genes (199): RIOK3, SAT1, MUC4, NME2, UQCC2, XBP1, HSBP1, ERLEC1, KRTCAP2, BIRC6, KRT19, ATP5MC2, NDUFB2, NR2F6, KIF13B, CP, ST6GALNAC1, TMEM238, MYDGF, NHERF2, CLTC, TMEM45A, TRIM56, KRT8, SRSF9, ATP5PD, MT-CO2, SELENOH, TXN, ROMO1, MT-ND3, NHERF1, SERF2, MIF, CPD, LAMTOR4, ANXA11, CD9, POR, SLC6A14, TSPAN1, SARAF, ATP5F1E, MT-CYB, BEX3, SLFN5, REX1BD, SLC31A1, MFSD1, NAXE, RPS17, PPM1G, MT-ND4, LMAN2, CLDN7, TECR, ATP5F1B, EPHX1, ADGRG1, ELOC, MT-ND1, STK38, HS3ST1, GABARAP, ADI1, PLEKHA5, METTL26, STMP1, SMIM22, TCIM, GNB2, SELENOT, ATP6V0C, FIS1, MT-CO3, PROM2, SPINT1, RAB5IF, BPIFB1, GALNT14, FOXA1, OST4, PIGR, ATN1, SOX2, PDIA6, USP22, CEACAM5, PRSS22, DDR1, TNFRSF21, NANS, ATP5F1D, MT-ND4L, ATP5MG, GOLGB1, SPINT2, MT-ATP8, HADHB, COPB2, C3, SELENOS, RACK1, MLF2, ZNHIT1, AGR3, ZG16B, MRPL33, COX7A2, COX17, ANXA2, NUCLEOLIN, SEC62, ITM2C, EPS8L1, MT-CO1, CDC42EP5, MAGED1, ATP12A, CRABP2, SPRR3, SCNN1A, AFDN, KRAS, ATP5MC3, VAMP8, TPI1, ATP5PF, TLE5, MRPL51, SNU13, WFDC2, DMAC1, GNAS, FKBP4, EZR, TRIR, ATP5MF, CFH, PTRHD1, MYH14, UPK1B, MUC20, SF3B6, LGALS3, AGR2, SLC44A4, GALNT6, BCAS1, MT-ND5, COX5B, RPS7, ATP5ME, LTBR, BRI3, MT-ND6, PLPP2, COX14, NDUFB4, SELENOW, ATP5MK, GLUL, CD163L1, NAA38, COX6A1, PFN1, ELOB, PSAP, SLPI, UBL5, ETV6, NDUFC1, H2AJ, CXCL17, MARCKS, HEBP2, UQCR11, SEM1, CRIP1, RNASEK, RTRAF, COPS7A, SMIM26, CAPN13, TSPAN3, CXCL1, MRPS24, TRAPPC5, RPN1, COMT, EIF4G1, SERPINB11, ABHD2, ATP5MJ, MMP24OS, CYBA, MUC16, CNN2, EML4

Column: 41598_2024_68109_MOESM2_ESM.xlsx-Epithelial_Clusters-Unnamed_10
Genes (199): SERPING1, SEMA6A, TPM1, AHCYL1, WLS, ATP1A1, IGFBP7, AMBP, ARSL, AQP1, BEX4, ALKAL2, LRG1, ASRGL1, MT-ND3, UGT2B15, FBXO21, CA2, SOAT1, IFITM2, ACAA2, ERICH5, C3, CLU, VNN2, SERPINA4, SFRP5, GNG11, TMEM98, NFIA, CITED4, CHST4, ABCC3, CIRBP, CD74, MEIS2, DUSP1, WNK2, SCTR, UGT2A3, MPC2, HLA-B, MT-CO2, HOMER2, CDC42EP1, BDH2, TMEM37, ECHDC2, TFPI2, PKHD1, KIF12, SORBS2, RPS4Y1, CYB5A, GC, H4C3, DHRS7, CFI, ANXA9, NFIC, CD59, VTN, MUC6, GLIS3, HLA-DMA, CES1, RBP1, FLRT2, ADRA2A, NDRG2, GGT1, CA4, DCDC2, SYNE1, CLDN3, HLA-C, ALDH1A1, MT-CO1, FAIM, GYPC, PDGFD, MT-ND1, IQGAP2, PEBP1, TUSC3, ONECUT1, HMGN3, KIFC3, MT-ATP6, ITM2B, SERPINA5, HABP2, SERPINA6, BTG1, DEFB1, VWA1, FXYD2, AKAP7, HNMT, HLA-DRA, TCEA3, FOLR1, REG1A, SOD3, ZBTB20, FGFR3, DDT, BEX2, TACC1, SPP1, LEFTY1, SOD1, COL18A1, ID2, DAB2, ATP1B1, KCNJ15, IL6ST, GGT6, MMP7, MT1E, PDE5A, GATM, RIC3, SLC3A1, JUN, C1S, SOD2, FGGY, CFB, CNN3, TMT1A, KCNJ16, CFTR, PPP1R1B, FILIP1L, C12orf75, PNRC1, TST, PIGR, SERPINA1, PIK3AP1, TTLL7, MT-CO3, TMEM59, TNS1, SLC4A4, GABARAP, MT1F, CNDP2, IER3, ANXA5, TESC, HHEX, MT-ND4, CLDN10, C1R, CYS1, CTSH, HMGN2, KCNK5, SOX6, EPHX1, CD81, APCS, MPP1, CADM1, EEF1A1, PDLIM3, ALDH3A2, MT-ND5, BCAM, PROX1, SYNGR1, MTUS1, HIF1A, SAT2, IFITM3, ANXA4, C6, NFIB, MT-CYB, HLA-DRB1, FAM3B, NRP1, BICC1, CTSF, LAPTM4B, HLA-DPB1, GAS6, GSTA1, CALD1, CRP, RPL5, SLC16A7, NR5A2, EID1, HNF1B, TRPV6

Column: 41598_2024_68109_MOESM2_ESM.xlsx-Epithelial_Clusters-Unnamed_11
Genes (194): ATP5MC2, XBP1, HSPA8, RPL7, RPL11, MSRB1, PHPT1, REEP6, RPS15, MEST, TMCO1, PARK7, RPS19, BRK1, ZNF706, HPN, RPL3, SLC25A5, RPL6, PRSS3, HSPB1, RPL35, REG1A, LMAN2, ATP5MC3, RPS18, RPL23A, ALDH1A1, IGF2, ATP5MG, CPA2, RPS2, GLIPR1, RAMP1, HINT1, TMEM14A, JUN, RPL9, GPR160, RPS27, EEF2, TTC1, TSTD1, NHP2, LMNA, PLPP2, H3-3B, RPL26, HSP90AA1, PARP1, SCOC, HSPE1, S100A4, RPL7A, UFC1, ATP5MJ, IFI6, MYDGF, RPL21, RTN4, CHCHD2, LTAP1, COA3, VIL1, MRPS14, MCL1, NOSIP, SERPINA5, SERPINA4, SRSF3, REG3G, SUMO1, RPL13A, RBP1, ATP5PO, HMGN2, AGPAT2, SRI, RPL27, TM4SF1, HSPD1, CPA1, TAGLN2, STIM2, RPS23, DNAJA1, EGFL7, KLF4, SMOC2, RPS6, SYT8, CYC1, EEF1D, LY6E, RPL12, MLEC, BSG, GAMT, NQO1, DNAJB4, LAPTM4B, JTB, RPS8, YBX1, RPL8, OAZ1, CP, RPL10A, RPS3, LGALS3BP, SRP9, LSM7, RPS20, PSMD4, PODXL, KRT18, RPS3A, EIF3H, LAMTOR2, PRSS1, SLC25A6, RPS4X, RPL10, BTG1, PPP1R1B, PSMB7, NPB, ITPR2, SMIM14, NDUFB9, FBXO2, EEF1B2, PFDN2, DEPTOR, SDHC, CKS1B, CACYBP, TESC, RPL15, RPS27A, SLC38A11, ENTPD3, UQCRB, RPS9, DPEP1, EIF4A1, TMED9, SPINK1, SPCS2, GATM, MTDH, REG1B, TNNI2, RPSA, TACSTD2, RPS4Y1, SEC61B, SELENOM, ATP5F1D, RPL18A, UBB, RPL27A, SERP1, RACK1, RPS14, BTG2, NDUFS7, IFI16, TIMP1, RBM8A, ITM2A, GDF15, ITPRID2, CCT3, MRPL24, EIF4EBP1, PFN2, RBPJ, TMEM59, RPLP0, DNAJB1, RPS5, RPL31, CERS6, PBX1, RARRES2, CLDN10, RPS27L, SSR2, ATF3, EIF3E, RHOBTB3, RPS13, DYNLL1

Column: 41598_2024_68109_MOESM2_ESM.xlsx-Epithelial_Clusters-Unnamed_12
Genes (191): FBXO21, CALD1, LEFTY1, TOMM6, SLC16A7, TRAPPC5, PROX1, CD24, MT-ND5, MT-ND4, KCNJ16, CLU, FGFR2, EPHB6, RPL17, SCD5, RSRP1, HOMER2, MICOS13, MAOA, PDCD4, SEPTIN2, COX20, MT-ND1, CITED4, COL18A1, MT-ATP6, EEF1G, ALDH3A2, PCDH17, RIC3, ALDH1A1, SYNE2, ARSL, CD59, SLC4A4, FLRT2, TMBIM4, FGFR3, DHRS7, GLIS3, AFDN, TRPV6, MT-CO2, PEBP1, BCL7A, PDGFD, SLC3A1, JAG1, ZBTB20, OSBPL9, ATP5F1A, APP, AAK1, TRIP11, DEFB1, CCND1, EPCAM, PBX3, RACK1, ATP5PD, ATP5PO, CLDN10, AKAP7, CADM1, ID4, GTF2I, ANXA4, SELENOP, ATP5MC2, MT-CO3, AQP1, TACC1, UTRN, METRN, CTRB1, MT1E, GABARAP, HHEX, ATP5MK, ATP1B1, NTRK2, PRSS2, GMNN, CD44, BICC1, UGT2A3, TMT1A, GYPC, MYH9, NDUFA13, TTN, PPP1R1B, SORBS2, NFIA, PNISR, AHCYL1, MT-ND2, MMP24OS, SERPING1, ATP5F1C, AOPEP, RBP1, TTYH1, MT1F, NFIC, SERPINA5, RNASEK, MT-CYB, PNRC1, ELOB, GNAS, SCTR, ISYNA1, RAB3IP, ATP5F1B, ALKAL2, NIBAN2, NOP53, ATP5IF1, PNLIP, ATP1A1, CPE, CLPS, SOD3, SON, ITIH5, NDUFB8, SPTBN1, TXNIP, MT-CO1, WLS, FILIP1L, IQGAP2, CNN3, MT-ND3, SOAT1, GATM, DDX17, TUSC3, CELA3A, ATP5F1E, C6, APLP2, MICOS10, SH3YL1, DAB2, SEPTIN7, TPM1, PKHD1, HES4, DSP, JCAD, WNK2, ERICH5, SFRP5, CYS1, UQCR11, PRSS1, IGFBP7, BTG1, TLE5, BEX3, WWC1, NFIB, ENC1, ACSM3, CTSH, DCDC2, ATP5MG, IL1R1, HEG1, AMBP, CCDC198, LURAP1L, CDK14, ITM2B, PRKAR2B, CFTR, FXYD2, ATP5PF, C12orf75, MXRA7, RPS17, CD81, NUCKS1, ATP5F1D, ATP5ME, ONECUT1, MUC6, KIF12

Column: 41598_2024_68109_MOESM2_ESM.xlsx-Epithelial_Clusters-Unnamed_13
Genes (171): RESF1, IFITM3, VCAM1, CTRB1, TIMP2, HEXD, FLRT2, UPK3BL1, PRXL2A, TCN1, SLC49A4, SEPTIN7, MT-CYB, MT-ND2, DIPK2A, ZNF737, CCDC9B, CTRC, AMY2A, MXRA7, INS, KRT18, DENND10, ANXA4, GET3, ITM2B, GNS, TASOR2, MICOS13, SEPTIN10, DCDC2, ART4, TSPO, CLIC1, ANTKMT, DMBT1, S100A10, OBI1, SEPTIN9, CIAO2B, TLCD4, SEPTIN8, NIBAN2, SHTN1, DHRS9, CITED4, CCL28, APLP2, PRSS1, DUOXA2, PNLIP, KRT19, PDLIM3, SYCN, CERT1, CFTR, ITPRID2, DMAC2L, MT-ND1, RARRES1, CIAO3, DOP1B, NPR1, RBIS, ILRUN, TPT1, ZNF208, MT-CO2, CZIB, CELA3B, PLAT, SERPINA3, REXO2, CNPY2, LYNX1, RPL41, CALD1, ATP5F1B, CLPS, CELA3A, C4BPB, CPA1, NUP42, SEPTIN2, MT-CO1, DOP1A, SNCG, AOPEP, CELF2, PLA2G1B, LGALS3, PWWP3B, NCBP2AS2, PWWP3A, TASOR, MT-ND3, FAU, SLC66A2, MDK, S100A11, PRXL2C, SEPTIN11, PRORP, TMEM131L, CALB1, MYL6, NCAM1, MT-ATP6, SHFL, COA8, RO60, MRTFA, HLA-C, PLAAT3, RAMAC, PLAAT4, CLU, ACSM3, FILIP1L, SLC66A3, LGALS4, COL4A2, EEF1A1, CPB1, PSTPIP2, B2M, KRT20, SPIB, GP2, HBB, ERICH5, LYPD2, MT-CO3, TLE5, RPS26, KRT8, NIBAN1, GARIN5A, ZNRD2, AFDN, TMEM265, ANXA2, ALDH1A3, FAM174C, CASTOR2, CCN1, BLOC1S1, CAVIN3, MRTFB, CD63, MICOS10, NACA, XPOT, IGFBP3, MCAM, COMMD10, COL6A1, MT-ND4, RPS12, WFDC2, GET1, MTLN, CRYAB, CTRB2, PPP1R14B, ZBTB16, TOMM6, RPL14, MMP28, RIC3, PDLIM1

Column: 41598_2024_68109_MOESM2_ESM.xlsx-Epithelial_Clusters-Unnamed_14
Genes (201): PRSS2, S100A11, FOS, TNF, ATP6V0C, CCL4L2, SDR16C5, CXCL3, APLP2, CEACAM5, ZEB2, ALOX5AP, HLA-DPA1, CAMK2N1, HLA-A, C1QC, DKK1, RHOB, CD37, PNPLA2, ANXA1, MS4A6A, CCL4, ZYX, GRINA, ATP6V1G1, CCL3, UBC, UBD, UBE2D3, C19orf33, BRI3, CD83, PILRA, CXCL16, ITGB2, MET, PRSS8, ARPC3, CLDN4, TINAGL1, RGS1, MSLN, MUC4, NICOL1, KLF6, MACC1, RHOC, HLA-F, CAP1, FAM3C, HLA-DRB1, EFHD2, C1QA, GNLY, CTSE, MYL12A, C1QB, TPT1, ACTB, PLAU, LYPD2, RNASE6, GRN, HLA-DMB, PLAUR, FCGR2A, HLA-C, HCST, HPGD, CTSS, CD53, PLAAT3, ZFP36, CMTM6, EMP3, C1orf162, GPSM3, CTSH, APOC1, FCGR3A, HSD17B2, LMO7, G0S2, BACH1, CD55, TFF1, CAPG, CD68, LYZ, YBX1, ARL6IP1, CTSB, NCF2, CXCL5, VIM, ITGB1, TMSB10, LY6E, ARHGDIB, LGALS4, MUC17, TIMP2, ECM1, HLA-DQB1, COXFA4L3, HLA-DPB1, TSPAN1, CLDN18, SRI, SPI1, WFDC2, HLA-E, GNAI2, CXCL1, H2AC19, CDA, TMBIM1, GABRP, HLA-DMA, OAZ1, HLA-DRA, JUND, ATP6V1F, CORO1A, PSAP, COTL1, LCN2, H1-0, LCP1, PDZK1IP1, GPNMB, KRT23, ARPC1B, PRSS22, NR4A2, FTL, JUNB, BCL2A1, S100P, CXCR4, IFITM2, TMEM176A, TXNIP, PTPRC, LAMB3, F3, MAL2, HLA-DQA1, S100A6, SPP1, MS4A7, SAMHD1, IL32, RPS26, LGALS7B, CST3, SRGN, B2M, TYROBP, VEGFB, GMFG, CAV2, ATP6V0B, CTSZ, TMSB4X, LGALS3, CD74, VSTM2L, CFL1, CEACAM6, IL1B, CYBA, PRR13, PLAC8, TACSTD2, HLA-DRB5, FCER1G, LAPTM5, FCGR2B, IFI27, SH3BGRL3, LST1, TAF10, AIF1, HLA-B, SOX4, IFI6, YPEL3, RGS2, SAT1, GPX4, RAC1, PSCA, SDCBP2, ANXA3, MAP1LC3B, FTH1, VAT1, BST2, TMEM176B

Column: 41598_2024_68109_MOESM2_ESM.xlsx-Epithelial_Clusters-Unnamed_15
Genes (200): DBI, LSM7, EEF1G, EEF1A1, UQCC3, SH2D4A, ATP5MK, CDC42EP5, C11orf98, ETHE1, ATP5F1B, YWHAZ, AKR7A3, AGR2, RTL8A, CEMIP2, USH1C, GOLM1, GALNT3, SELENOH, TOMM5, PPP1CA, CAMK2N1, CREB3L1, RPL29, METTL26, SEM1, TRAK1, SPTBN1, NECTIN2, EZR, MIF, GNB2, MRPL57, ELOB, RACK1, MT-CO2, REG4, ATP5F1D, ATP5PD, GALNT6, LMO4, KRT19, MARCKSL1, FXYD5, FDFT1, MT-ND1, AKR1A1, ATP5MF, MYH14, CLIC1, MT-ATP8, TRIR, ADGRG6, KLK11, GPX2, CSTB, RALBP1, ERICH1, RPS6, IFI27, PRR13, NOP53, COX6C, AFDN, TFF1, TMEM238, ATP5ME, SARAF, CFL1, TM4SF4, PLBD1, MT-ND6, MT-CO3, GSTP1, ATP5PB, ELOC, TSPAN8, PPDPF, MT-ND4L, ACTB, IFITM2, HDHD3, INAVA, SELENOS, RHOA, MUC3A, TAF10, EIF4G2, PLPP2, ATP5MC1, GNAS, CA9, CENPX, MZT2B, COX6A1, MT-ATP6, MYDGF, MT-ND5, TMSB10, TFF2, SLC44A4, PTMA, LYZ, ATP5MC3, SFN, ACTG1, VSIG1, NME2, PAM16, ALDH2, ATP5MG, MT1G, GSN, PFN1, SELENOW, MICOS10, TSPO, PPIA, TAGLN2, NSD3, MT1F, KRT18, C19orf33, MT-ND3, COX7A2, MYH9, HEPH, SF3B6, DMAC1, GABARAP, REX1BD, BIK, ATP5PF, AMN, MTLN, MYL6, JPT1, CDC37, ANXA2, DNM2, TXN, TMEM176B, MT-ND4, CD81, BUD23, TPM2, LAMTOR5, MT-CYB, S100P, LGALS4, AHNAK, ANXA10, SMIM26, TMSB4X, FAAP20, SERF2, NBDY, SELENOF, LAD1, MZT2A, UQCR11, MT1E, MT1M, RPLP0, GNG5, ANXA4, KRT8, TRNP1, CRIP1, ATP5MC2, CISD3, RPS8, CYSTM1, SNU13, RPS17, CA2, SELENOK, ITGB4, TMA7, ATP5IF1, RAB25, SERPINB6, CLDN18, NAPRT, GFUS, PRR15L, ATP5F1C, FLNB, TMBIM4, ATP5F1E, ATP6V0C, CTSE, ATP5MJ, TMEM258, MT-CO1, MGST3, HACD3, CD24, SPTAN1

Column: 41598_2024_68109_MOESM2_ESM.xlsx-Epithelial_Clusters-Unnamed_16
Genes (196): JAK1, MSMO1, NOXO1, CAPZA2, PGGHG, SERPINB1, CFL1, DBI, RNH1, GMFG, PKM, TXN, ELOB, ARL14, RPS5, CST3, ACTR2, RBM3, BHLHE41, PPP1CA, CTSS, ARHGDIB, IFI6, C3, MT-ND2, IL32, ANXA5, KLK7, SQLE, TMC4, CPLANE1, MT-ND4, EPCAM, SLC34A2, CLU, AQP5, TLE5, MT-ND6, KANSL1L, GUK1, MT-CO1, IFI27, MUC1, HMGB2, LMO4, FXYD3, CETN2, HNRNPF, CLDN10, CD74, ACTB, TNFAIP2, ITGB6, ERBIN, CD52, SERPINB3, HLA-DRB5, HCLS1, ITPRID2, PTPRC, ACTG1, RPS4Y1, PDZK1IP1, MT-CYB, VIM, DDX5, ITM2B, C12orf75, TMEM54, APLP2, RPSA, SH3BGRL3, ACOX1, GSTK1, DYNC2H1, NR2F2, H3-3A, MMP7, MMP28, CAMK2N1, ID1, ENC1, TRIM47, RHOA, CSF3R, TPM1, IDH1, HLA-A, S100A4, RPL39, PYCARD, MEIS2, CEBPZ, AKR7A2, AP1G1, CHMP2A, MT-ND1, CYP3A5, PRDX1, TOB1, ADAM28, NFIA, PLEKHA5, TRAF3IP3, PTMA, IFITM2, ZFP36L2, VCAM1, TMEM238, ATP1A1, CD59, TSPAN1, MSLN, MT-CO2, GNAI2, TCN1, PSMB9, LDLR, CTSC, CXCL5, RPL28, TMSB10, TPT1, EREG, SERPINA1, ABHD2, MT-ND5, VAMP8, CORO1A, HBB, TESC, S100A6, VILL, CYBA, IFITM3, CD3D, HBA1, ANXA4, TSPO, TMEM50A, CSDE1, B2M, SCD, LNPEP, LCP1, RNF128, PIGR, ITGA6, TMSB4X, HLA-DRA, C1orf56, KCNE3, UBXN1, RRAS, MT-CO3, TSPAN8, TYMP, NPDC1, HNRNPH1, PANK3, CTNNB1, RPS11, MT-ATP6, PPA1, SEC11A, RACK1, DEFB1, TNRC18, SMIM22, ISG20, LDHA, ERO1A, VMP1, HLA-B, TM4SF4, SEPTIN9, CLTC, GGT1, WFDC2, KRT23, MT-ND3, B4GALT5, FDFT1, POLD4, NAMPT, ANXA2, KRT19, ACTR3, CADPS2, HBA2, C6orf141, LRRC75A, HNRNPA2B1, SLC40A1, GPX1, CTTN
